Source: Rummagene, which extracts columns of genes from supplementary tables. Genes are given as human symbols even where the study used another organism, and not in the table's order.

Genes (211): ACO1 ACSS3 ACTR10 ACTR1B ACTR2 ADD3 AHSA1 AIMP1 AKR1A1 AKR7A3 ALCAM AMER2 AMPD2 ANP32A AP1B1 AP1G1 AP2B1 AP2S1 AP3M2 APOA1 APOB APOO ARF3 ARPC2 ATP2B1 ATP6V0D1 ATP6V1B2 BAG6 BCAT1 BDH2 BLMH BUB3 CADM2 CADM3 CALU CAPZB CAT CCDC6 CD44 CDH13 CDH2 CEND1 CFL1 CLTA CLTB CLTC CNP CNTN2 COPZ1 COQ3 COQ9 CP CTPS2 CYCS CYTH1 DCPS DDAH2 DDB1 DDX39B DIABLO DIP2B DNAJC6 DSTN DUSP3 DYNC1I2 ECH1 ECI2 EEF1A1 EEF1A2 EEF1B2 EIF3E EIF4A2 EIF4B EIF4E EIF4H ELMO1 EPB41L3 EWSR1 FDPS FIS1 FLOT1 FLOT2 FUCA2 GAA GCA GCHFR GGT7 GNAI1 GNAI2 GNAO1 GNB2 GNG2 GPC5 GPX1 GRHPR GRPEL1 HBA1 HDHD2 HNRNPH1 HNRNPL HSP90AB1 HSP90B1 HYOU1 ILF3 IMMT ISOC1 IST1 ISYNA1 IVD KYAT1 LACTB2 LANCL1 LGALS3 LNPK LSM8 LYRM7 MAPRE1 MAPRE2 MCCC2 MESD METTL26 MLC1 MYH9 NARS1 NAXE NDEL1 NDRG2 NDUFA13 NDUFAF5 NEO1 NFS1 NIPSNAP1 NIPSNAP2 NPTN NQO1 NRBP1 NUCKS1 NUCLEOLIN NUDT1 ORM2 OXSR1 PABPC1 PAFAH1B1 PARK7 PBLD PFAS PFDN6 PHGDH PIN1 PIR PITHD1 PLBD2 PLP1 PLXNA1 PMP2 PPME1 PPP1R12A PPP3R1 PRPSAP1 PRXL2B PSMA3 PSME1 PTPRS RAB14 RAB21 RAB23 RAB4B RAB8A RHOB RPL28 RRBP1 RTN4 S100A8 SAR1B SCCPDH SERPINB9 SERPING1 SH3BGRL3 SH3GL3 SH3GLB1 SIAE SLC16A1 SLC6A17 SNCA SNX5 SORT1 SPART SPTBN2 SRP14 SRP9 SUCLA2 SYNCRIP SYNJ1 THOP1 TMX3 TST UBE2L3 UBXN1 UQCRC2 UQCRFS1 USO1 VPS26A VWF WDFY1 WDR1 WDR77 XRCC5 XRN2 YWHAG YWHAH YWHAZ
Column: mmc1.xlsx-S1d_Heat_maps-Unnamed_2

Genes (199): ACO1 ACSS3 ACTR10 ACTR1B ACTR2 ADD3 AHSA1 AIMP1 AKR1A1 AKR7A3 ALCAM AMER2 AMPD2 ANP32A AP1B1 AP1G1 AP2B1 AP2S1 AP3M2 APOA1 APOB APOO ARF3 ARPC2 ATP2B1 ATP6V0D1 BAG6 BCAT1 BDH2 BUB3 CADM2 CADM3 CALU CAT CCDC6 CD44 CDH13 CDH2 CEND1 CFL1 CLTA CLTB CLTC CNP CNTN2 COPZ1 COQ9 CP CTPS2 CYCS CYTH1 DCPS DDAH2 DDB1 DDX39B DIABLO DIP2B DNAJC6 DSTN DUSP3 DYNC1I2 ECH1 ECI2 EEF1A1 EEF1A2 EEF1B2 EIF3E EIF4A2 EIF4B EIF4E EIF4H ELMO1 EPB41L3 EWSR1 FDPS FIS1 FLOT1 FLOT2 FUCA2 GAA GCA GCHFR GGT7 GNAI1 GNAI2 GNAO1 GNB2 GNG2 GPC5 GPX1 GRHPR GRPEL1 HBA1 HDHD2 HNRNPH1 HNRNPL HSP90AB1 HSP90B1 HYOU1 ILF3 IMMT ISOC1 IST1 ISYNA1 IVD KYAT1 LACTB2 LANCL1 LGALS3 LNPK LSM8 LYRM7 MAPRE1 MAPRE2 MCCC2 MESD METTL26 MLC1 MYH9 NAXE NDEL1 NDRG2 NDUFA13 NDUFAF5 NEO1 NFS1 NIPSNAP1 NIPSNAP2 NPTN NQO1 NRBP1 NUCKS1 NUCLEOLIN NUDT1 ORM2 OXSR1 PABPC1 PARK7 PBLD PFAS PHGDH PIN1 PIR PITHD1 PLBD2 PLP1 PLXNA1 PMP2 PPME1 PPP1R12A PPP3R1 PRPSAP1 PSMA3 PSME1 PTPRS RAB21 RAB23 RAB4B RAB8A RHOB RPL28 RRBP1 RTN4 S100A8 SAR1B SCCPDH SERPINB9 SERPING1 SH3BGRL3 SH3GLB1 SIAE SLC16A1 SLC6A17 SNX5 SORT1 SPART SPTBN2 SRP14 SRP9 SUCLA2 SYNCRIP THOP1 TMX3 TST UBE2L3 UBXN1 UQCRC2 UQCRFS1 USO1 VPS26A VWF WDFY1 WDR1 WDR77 XRCC5 XRN2 YWHAG YWHAH YWHAZ
Column: mmc1.xlsx-S1e_DEPs-Unnamed_2; mmc1.xlsx-S1f_DEPs-SNCA_interactors-DEPs

Genes (457): A1BG ABL1 ACTA1 ACTB ACTG1 ACTR1A ACTR1B ADAP2 ADRB2 AGAP2 AGRN AIMP2 AKAP17A AKT1 ALDOA AMBRA1 ANK2 ANXA6 AP1B1 AP2A1 AP2B1 AP2M1 APEX2 APLP1 APOA1 APOE APP ARHGAP15 ARL3 ARPP19 ARRB1 ARSA ATP5F1C ATP5MK ATP5PB ATP5PD ATP6V0A1 ATP6V0D1 ATP6V1A ATP6V1B2 ATXN1 BAD BAG5 BAX BCAS1 BDH2 BICD2 BMI1 BOLA2 BRSK1 CACYBP CALM1 CALU CAMK2A CAMK2B CAMK2D CAPZA2 CASKIN1 CAV1 CBX4 CD47 CDC42EP2 CDC42EP3 CDC42SE1 CDC5L CDK4 CEP295 CGA CGRRF1 CHCHD3 CHMP5 CHRM5 CLPP CLTC CLU CMBL CNP CNTN1 COG6 COL7A1 COX5A COX5B COX6A1 COX6B1 COX6C COX7A2 COX7A2L CRH CRIP1 CRYAB CSNK1A1 CSNK1D CSNK1G3 CSNK2A1 CSNK2B CSTA CTNNA2 CTNNB1 CTNND1 CTSC CTSD CYC1 CYP19A1 DARS1 DCP1A DCP2 DCTN2 DDX6 DGUOK DHCR24 DMTN DNAAF2 DNAJB1 DNAJB9 DNAJC5 DOCK7 DSP DYNC1H1 DYNLL1 DYNLL2 DYRK1A EDC3 EDC4 EEF1A1 EFTUD2 EGFR EIF3G ELK1 EMC4 ENC1 ENPP1 ENSA EPB41L3 EPB41L5 FASN FBXL5 FBXO2 FBXW7 FKBP4 FMR1 FSD1 FXR1 FXR2 FYN GABARAPL1 GAPDH GBA1 GLUL GNAO1 GNB1 GNB2 GPM6A GRIN2B GRK1 GRK2 GRK5 GRK6 GSK3B H1-1 H1-2 H2AC21 H2AX H3C14 HAX1 HBS1L HCLS1 HDAC6 HERC5 HERPUD1 HK1 HNRNPA2B1 HNRNPH1 HPRT1 HSD17B4 HSP90AA1 HSPA1A HSPA1L HSPA4 HSPA4L HSPA5 HSPA8 HSPA9 HSPB1 HSPB2 HSPB6 HSPB8 HSPH1 IAPP IARS1 ICAM5 IGH ILF3 IMMT INA ITCH KCNAB1 KCNAB2 KHDRBS2 KHDRBS3 KIAA1191 KLC1 KLK6 LACTB LAMP2 LAMTOR4 LCMT2 LGALS3 LRG1 LRRK2 LSAMP LUC7L LYN MAN2C1 MAP1A MAP1B MAP1LC3A MAP1LC3B MAP2 MAP4 MAP6 MAP7D1 MAPK1 MAPK3 MAPK8 MAPT MARK1 MARK2 MCM5 MEF2D MEI4 MGST3 MID2 MRPS22 MRPS33 MT-CO2 MT-ND1 MT-ND2 MT-ND4 MT-ND5 MTCH2 MTREX MYH10 MYL12A MYO5A NAT1 NCBP1 NCBP2 NDFIP1 NDUFA10 NDUFA11 NDUFA12 NDUFA13 NDUFA2 NDUFA5 NDUFA6 NDUFA8 NDUFA9 NDUFB10 NDUFB11 NDUFB3 NDUFB4 NDUFB5 NDUFB6 NDUFB7 NDUFB8 NDUFB9 NDUFC2 NDUFS1 NDUFS2 NDUFS3 NDUFS4 NDUFS5 NDUFS7 NDUFS8 NDUFV1 NDUFV2 NEDD4 NEDD4L NEFL NIT2 NOS1AP NRGN NTM NTRK2 NUFIP1 NUP35 OPCML P3H1 PAK3 PARK7 PATJ PDE4DIP PDIA2 PELP1 PEX2 PFDN2 PHB1 PHB2 PIN1 PINK1 PLCB1 PLCB2 PLD1 PLD2 PLK1 PLK2 PLK3 POLDIP3 POLR2H POLR2L PPIA PPIL3 PPP1CA PPP3CA PRDX1 PRDX3 PREP PRKCD PRKN PRPF19 PRSS1 PSAP PSMC1 PSMC3 PTGS1 PTK2 RAB3A RAB5A RAB8A RABAC1 RALGDS RARS1 RCN1 RHOA RMDN3 RNF10 RPS10 RPS7 RRAS2 RREB1 S100A9 SAMM50 SAP30BP SART3 SDF4 SEPTIN4 SERPINB13 SET SGSM3 SIAH1 SIAH2 SIN3A SKP1 SLC1A2 SLC1A3 SLC25A1 SLC25A11 SLC25A12 SLC25A13 SLC25A22 SLC25A3 SLC6A3 SLC6A4 SMU1 SMURF2 SNCAIP SNCB SNRNP200 SOD1 SOD2 SPTAN1 SPTBN1 SQSTM1 SRC SRCAP SRCIN1 SRI SRRM1 SRRT SRSF4 SSB STAMBP STARD7 STK38 STUB1 STX1A STXBP1 SUB1 SULT1A2 SUMO1 SUPV3L1 SYK SYN1 SYP SYT2 SYVN1 TAF7 TFAM TGM1 TGS1 THRB THY1 TMOD2 TMPRSS12 TOMM20 TOMM22 TOMM40 TOR1A TPPP TRAF6 TRIM21 TRIM3 TUBA1A TUBA1B TUBA4A TUBB TUBB1 TUBB3 TUBB4A TUBB6 TUBG1 UBC UBE2D2 UBE2H UBE2I UBE2W UCHL1 UQCR10 UQCRB UQCRC1 UQCRC2 UQCRFS1 UQCRQ USP10 USP2 USP3 USP47 USP7 USP8 USP9X VAMP2 VAPA VAPB VDAC1 VDAC2 VDAC3 VIRMA VPS28 VPS52 YKT6 YOD1 YWHAE YWHAG YWHAQ YWHAZ ZCCHC8 ZRANB1
Column: mmc1.xlsx-S1f_DEPs-SNCA_interactors-SNCA_interactors

Genes (25): ACTR1B AP1B1 AP2B1 APOA1 ATP6V0D1 BDH2 CALU CLTC CNP EEF1A1 EPB41L3 GNAO1 GNB2 HNRNPH1 ILF3 IMMT LGALS3 NDUFA13 PARK7 PIN1 RAB8A UQCRC2 UQCRFS1 YWHAG YWHAZ
Column: mmc1.xlsx-S1f_DEPs-SNCA_interactors-Unnamed_8

Genes (46): ACTR2 ADD3 AKR1A1 AP1G1 AP2B1 AP2S1 ARPC2 ATP2B1 ATP6V0D1 CADM3 CDH13 CDH2 CFL1 CLTA CLTB CLTC CNTN2 CYTH1 DNAJC6 EEF1A2 EIF3E EIF4B EIF4E FLOT1 FLOT2 GNAI2 HNRNPH1 HNRNPL NPTN PABPC1 PIN1 PPP3R1 PTPRS RAB21 RAB4B RAB8A RHOB RPL28 RTN4 SLC16A1 SLC6A17 SORT1 SPTBN2 YWHAG YWHAH YWHAZ
Column: mmc1.xlsx-S1g_SynGo_annotations-your_genelist_input; mmc1.xlsx-S1g_SynGo_annotations-gene_hgnc_id; mmc1.xlsx-S1g_SynGo_annotations-gene_symbol

Paper: PMC10700869 (part 2 of 2)
